Paper: PMC12814845
Gene lists read by software from the paper's tables and supplementary files (Rummagene). Names were converted to human gene symbols, whatever the organism studied; row order is not kept.

Column: main.nxml-Table_3-Candidate_Nearst_gene
Genes (17): GTF2A1 TDP1 DIO2 TPMT MAF NRXN3 ZC3H14 FMNL1 CEP128 ATG2B FOXN3 STON2 TSHR EML5 CHST8 KCNK10 PTPN21
